Source: Rummagene, which extracts columns of genes from supplementary tables. Genes are given as human symbols even where the study used another organism, and not in the table's order.

Genes (14): MMP7 MMP17 MMP9 MMP12 MMP24 MMP16 MMP14 MMP2 MMP20 MMP10 MMP15 MMP3 MMP13 MMP8
Column: fcvm-04-00065.nxml--MMP
Caption: Matrix metalloproteinases (MMPs) are proteases involved in degradation of the extracellular matrix (7**1**)  Matrix metalloproteinase (MMP) familyMMP-1MMP-8MMP-13MMP-2MMP-9MMP-3MMP-10MMP-11MMP-14MMP-15MMP-16MMP-17MMP-24MMP-25MMP-7MMP-12MMP-20MMP-18, MMP-19, MMP-23

Paper: PMC5660731
